Paper: PMC11787337
Gene lists read by software from the paper's tables and supplementary files (Rummagene). Names were converted to human gene symbols, whatever the organism studied; row order is not kept.

Column: 41467_2025_56655_MOESM9_ESM.xlsx-Fig_1b-Unnamed_0; 41467_2025_56655_MOESM9_ESM.xlsx-Sup_Fig_9-Unnamed_14
Genes (10): C12orf57, C2, C3, C4A, C5, C6, C7, C9, PLAC8, SUPT20H

Column: 41467_2025_56655_MOESM9_ESM.xlsx-Fig_1f-APOBEC; 41467_2025_56655_MOESM9_ESM.xlsx-Fig_1g-evoAPOBEC; 41467_2025_56655_MOESM9_ESM.xlsx-Fig_1h-AID; 41467_2025_56655_MOESM9_ESM.xlsx-Fig_1i-evoCDA
Genes (7): C12orf57, C3, C4A, C5, C6, C7, C9

Column: 41467_2025_56655_MOESM9_ESM.xlsx-Fig_1j-Unnamed_0
Genes (11): BBS9, C12orf57, C2, C3, C4A, C5, C6, C7, C9, PLAC8, SUPT20H

Column: 41467_2025_56655_MOESM9_ESM.xlsx-Fig_3c-Unnamed_0
Genes (10): BBS9, C12orf57, C2, C3, C4A, C5, C6, C9, PLAC8, SUPT20H

Column: 41467_2025_56655_MOESM9_ESM.xlsx-Fig_6b-C-1; 41467_2025_56655_MOESM9_ESM.xlsx-Fig_7b-C-1
Genes (12): BBS9, C12orf57, C2, C3, C4A, C5, C6, C7, C9, PLAC8, SUPT20H, TBL1XR1

Column: 41467_2025_56655_MOESM9_ESM.xlsx-Sup_Fig_14-Unnamed_0
Genes (10): BBS9, C12orf57, C2, C3, C4A, C5, C6, C7, PLAC8, SUPT20H

Column: 41467_2025_56655_MOESM9_ESM.xlsx-Sup_Fig_15-Unnamed_0
Genes (11): BBS9, C12orf57, C2, C3, C4A, C5, C6, C7, C9, PLAC8, TBL1XR1

Column: 41467_2025_56655_MOESM9_ESM.xlsx-Sup_Fig_24-C2
Genes (7): BBS9, C3, C4A, C5, C9, PLAC8, SUPT20H

Column: 41467_2025_56655_MOESM9_ESM.xlsx-Sup_Fig_24-C1
Genes (9): C12orf57, C2, C3, C4A, C6, C7, C9, SUPT20H, TBL1XR1

Column: 41467_2025_56655_MOESM9_ESM.xlsx-Sup_Fig_25-C1
Genes (6): BBS9, C12orf57, C2, C3, C4A, C9

Column: 41467_2025_56655_MOESM9_ESM.xlsx-Sup_Fig_25-C1_1
Genes (8): C12orf57, C2, C3, C4A, C6, C7, C9, PLAC8
